Source: Rummagene, which extracts columns of genes from supplementary tables. Genes are given as human symbols even where the study used another organism, and not in the table's order.

Genes (10): HNRNPD, PTBP1, KHSRP, HNRNPA1, RBM3, ILF3, TIA1, RBM38, CELF1, YBX1
Column: ijms-21-06648.nxml--AUBP
Caption: of cell proliferation, supporting the important role of AUBPs in carcinogenesis (Figure 5 and **Table 1**)  The validated targets of AUBPs controlling various processes in hepatic cells. BMDMs, bone marrow-derived macrophages; BMSCs, bone marrow-derived stem cells; HCC, hepatocellular carcinoma; HSCs, hepatic stellate cells; PMID, PubMed identifierACTA1HSCsBMSCsBMDMsHepatocytesHCC cellsPTGS2MAT1AIGFBP3SMAD2Per2CCND3MDM2SCD-circRNA 2CCNB1PKM2PARP1

Paper: PMC7554771
